Paper: PMC10040869
Gene lists read by software from the paper's tables and supplementary files (Rummagene). Names were converted to human gene symbols, whatever the organism studied; row order is not kept.

Column: DataSheet1.DOCX-0-Target; DataSheet1.DOCX-1-Target; fmolb-10-1163536.nxml--Target
Caption: Click here for additional data file
Genes (7): AKR1B10, CTSG, JAK3, MMP10, PRKD1, RPS6KA3, SCN4A
